Paper: PMC9822106 (part 120 of 178)
Source: Rummagene, which extracts columns of genes from supplementary tables. Genes are given as human symbols even where the study used another organism, and not in the table's order.

Column: pcbi.1010761.s009.xlsx-Epi_GEMs-V4849
Genes (43): ARSD, GALNT6, CCR4, IRAG1, H3C10, POMT1, PTCH1, EDEM3, SHLD2, GK, NEIL1, C2orf69, SERPINB13, CGAS, MPZ, TRRAP, MYEF2, ALG13, ZNF398, EGR1, TBC1D31, IFI30, LAMB2, ADAP2, CCDC102B, EEIG2, LAX1, SLC38A10, ZNF430, PDGFA, HAGHL, MMP10, P2RY8, DNASE1L3, ELL, EPS15L1, WDR6, MDC1, ZNF2, CTSK, CUL9, ALPL, TK1

Column: pcbi.1010761.s009.xlsx-Epi_GEMs-V4850
Genes (42): FSD1, AEBP2, PLCB2, XAB2, C2orf42, PRDM15, DDX60, ATP9B, SOS1, RALGDS, JSRP1, FBXO9, VAV1, FAM228B, ELL2, FGD3, PAXIP1, LRRC27, CARNMT1, AGFG2, GOLM2, NBPF3, TNFRSF10D, STAT5B, NDE1, KRT23, MCM3AP, PRKAA1, ZNF540, ZNF808, TPRN, AEBP1, UNC119, CD55, ZNF287, PLA2G6, AGAP4, MBTD1, YPEL2, ICA1L, WRN, SAMD1

Column: pcbi.1010761.s009.xlsx-Epi_GEMs-V4851
Genes (45): LY75, DYRK1B, PHF21A, NEIL1, USP35, LPCAT1, MKI67, TAF1A, AGFG2, CRTC2, GDF15, SAMSN1, A2ML1, DES, LRIG1, PLK2, INKA2, SLC2A6, DSC3, SLC25A38, ZNF516, VPS13B, FCRL6, GOLM2, FBRSL1, IL17RA, MDFIC, CEP162, INTS8, RAPGEF6, HEY1, WIPF3, PRKX, TRMT6, H1-0, SYNPO2, BLVRB, ZMYND11, ZNF862, SDC2, OTUD7A, TFPI, MATK, MAN1A1, ECM2

Column: pcbi.1010761.s009.xlsx-Epi_GEMs-V4852
Genes (39): TSPAN7, SPARCL1, PTHLH, PRKCQ, SGK3, RAMP1, EPB41, PALM, ZNF790, TRRAP, ANKS3, TRAF1, PDE6G, HSPBAP1, TNFRSF21, NAPB, CLDND2, LRG1, APPL1, SLCO2B1, COL4A2, STAG1, TMEM127, RAP2C, PLAC8, TDP1, SBSN, GGT5, STMN1, ZNF786, LYG2, EXOC8, ABLIM1, VPS33B, CHUK, PHKB, DUS2, ZNF320, KLRD1

Column: pcbi.1010761.s009.xlsx-Epi_GEMs-V4853
Genes (42): ZNF180, ABCB7, CPAMD8, MMP2, NEU3, PPM1D, GABARAPL1, NAF1, PAPOLG, RFLNB, LAPTM4A, LIPT1, APOBEC3F, ARHGEF37, SCEL, C20orf204, SYNE2, MFAP4, DEFB4A, ZBTB41, JMJD6, EPB42, FEM1A, FASTKD5, PDZK1IP1, MAP4K5, H2BC15, LAIR1, MYL9, MAN2B2, ST3GAL1, SLC24A1, TIRAP, C12orf42, NOCT, PAQR3, SHC1, LRIG1, GPM6B, MTERF2, MROH8, BRPF3

Column: pcbi.1010761.s009.xlsx-Epi_GEMs-V4854
Genes (42): KRT1, C1orf162, RAB33A, KIAA0319L, HIPK2, LAYN, NBAS, PLAG1, TF, GPNMB, CXCL9, GGT5, PACS1, FLCN, MSRB1, LRG1, CXCL10, DKK1, COMP, SNAPC1, ZBTB26, THADA, CCNA2, SLC16A13, PDLIM1, TFEB, ZNF48, ZFP30, TNFRSF18, LY96, JAK3, RGS18, ZNF10, MMP12, SLC8B1, SKI, CLU, NOL9, EGR1, MTMR10, STAM2, PDPR

Column: pcbi.1010761.s009.xlsx-Epi_GEMs-V4855
Genes (40): AXIN1, LSM14B, ELP2, NFIL3, ADA2, ZNF410, APLN, NKD2, ZDHHC17, CEACAM5, SNCA, SRGAP2B, PWWP2A, C1R, INHBA, ZNF573, SLFN12, CHML, HPSE, NMUR1, TAF1, KBTBD8, ADGRL4, AK5, ZNF865, DEPP1, OSBPL10, ZNF654, PLEKHH2, SLC25A40, C1QTNF3, SNX30, SLC25A30, EPB41, APOLD1, COL6A2, TUBA1A, MZF1, ARFGEF1, STAMBPL1

Column: pcbi.1010761.s009.xlsx-Epi_GEMs-V4856
Genes (40): TBL1X, PIGB, B3GAT1, SPRR3, WDR83, PHLDA2, SFI1, ATP1B3, CMTM2, ERCC6, IRF5, CNTRL, ZDHHC18, DKK3, ZNF559, RALGAPB, AFF1, ZNF687, PARP6, PRKACA, MAOB, KMT2C, SPIN4, MEI1, GAB2, ZNF550, CEP85L, LRFN1, SDCBP2, H1-3, EEIG2, GZMM, TXNDC16, PAQR8, CSF2RA, VPS41, SPRR2F, ZSCAN16, OBI1, PGGHG

Column: pcbi.1010761.s009.xlsx-Epi_GEMs-V4857
Genes (45): CRCP, SNRK, PNP, BPIFB1, KRT5, YBEY, KLF10, ABCB1, CHD8, TLR5, LTA, GK, LENG1, LRRC15, CP, NOP9, PRSS57, NUSAP1, SLC8B1, AK9, HELZ, KIZ, RNASEL, PTGS2, CSGALNACT1, CPNE7, ZNF506, ZSCAN16, EXOC6, DNAAF9, CHN2, LRRC69, BICC1, ZBTB41, CRYZL1, PCNX1, ID1, SPOCK2, SRGAP2, TOB1, SIGLEC10, PTPN22, ZNF432, SIDT1, SPIN4

Column: pcbi.1010761.s009.xlsx-Epi_GEMs-V4858
Genes (38): AP5Z1, SPARC, COX7A1, PIDD1, EMP2, ARL14EP, DSP, DNAH1, F8A1, NBPF19, KDM6B, WWC3, NCKAP5L, ZNF225, TMEM181, CAMK1, CPA5, TAF1A, FGR, CEP350, GAPVD1, MIGA1, SF3A1, USP21, CREM, OSBPL11, NBPF15, RGL4, FCGBP, ADH7, PFKFB3, NFYA, RGS9, CIART, CEP128, NPPC, H2AC8, EPS8

Column: pcbi.1010761.s009.xlsx-Epi_GEMs-V4859
Genes (44): BHLHE40, RNF170, CCL18, SIRPG, ZNF257, SPIN2B, POU2AF1, PARP4, GSR, ZFP90, LLGL2, E2F5, MFAP5, HERC4, PAQR7, CASD1, TFCP2, NEXN, STARD3, DUSP5, FCHSD1, CERK, YY2, ASB8, SEMA6B, CXCL14, DGAT2, ATR, TSGA10, SLC36A4, NATD1, PMCH, C6orf47, PER1, CTSZ, EDN1, CBFA2T3, VSIG1, MPHOSPH9, RASA3, SLCO3A1, CD69, FAM76B, EZH1

Column: pcbi.1010761.s009.xlsx-Epi_GEMs-V4860
Genes (43): PLEKHM1, CPNE7, PRMT7, GPD2, MT1F, CAPN15, TP53INP1, GALNT11, CRTAM, STK32C, DGKD, LATS1, PSAP, CD160, RGL4, GGT1, SGSH, PXK, DPY19L3, DIP2A, NOP9, CERK, PKIB, ZSCAN26, NUAK1, USP4, ZNF440, AP3S2, KRT23, MYCL, ABHD15, TP53I11, NPW, TAGLN, TMEM191B, CYB561D1, IPMK, CEP192, PTPRB, GRK3, ACOT7, OAF, ABAT

Column: pcbi.1010761.s009.xlsx-Epi_GEMs-V4861
Genes (43): MAN1A1, SYNC, TSGA10, IKZF4, PELI1, C1QC, IER5, ALDH2, MEGF9, BLOC1S6, OPRL1, CTTN, DAPL1, ZNF865, PRICKLE4, LCORL, GCNT1, RAB11FIP2, GNG11, PLXND1, ZNF14, CAAP1, FMNL3, SLC60A2, H2AZ1, RPAP2, TMEM71, ITGA2, UHRF2, SLC1A7, POFUT2, PAQR8, PRR5, ZNF683, KCTD7, CX3CR1, POLR3A, SNAPC4, EIF3C, KLHL25, NAIF1, YOD1, PARP8

Column: pcbi.1010761.s009.xlsx-Epi_GEMs-V4862
Genes (37): DLL4, RND1, MUC1, NAPEPLD, SNAI2, CPPED1, GDF15, ZNF318, ITM2A, ZNF550, HIRA, NOMO1, TNKS, EFHC1, FKBP4, FAM162B, CCDC9, LMTK2, APBB1, EVI5L, BTAF1, NCCRP1, CDH13, GPALPP1, MS4A2, BTG1, USP9Y, SARM1, GZMK, ZSCAN12, PRPF3, ZDHHC1, RANBP10, SEMA7A, NAPB, TTC7A, PTX3

Column: pcbi.1010761.s009.xlsx-Epi_GEMs-V4863
Genes (38): CPEB3, OCLN, POC5, CCDC57, PRKAA1, MCAM, SLAMF7, TMEM45A, IL6ST, LRG1, MYB, MR1, SLC38A10, ULK3, ZNF502, ACE, ARHGAP25, TRABD2A, FAM13B, UBR1, AP5M1, SLFN13, KCNK5, GMEB2, DHX34, GAS7, CD6, SULT1A3, TMEM191B, GGT5, CAPS, EXTL3, TOX, QRSL1, FBN2, CNBD2, MAP1B, ZNF184

Column: pcbi.1010761.s009.xlsx-Epi_GEMs-V4864
Genes (39): AJM1, CASP10, VSIG1, SNIP1, AOAH, ZNF445, ORMDL3, WASHC2C, MASP1, PIAS3, GZMM, WDR44, SFRP1, ABTB3, DXO, ALKBH6, SLFN11, DMXL2, LIN37, RC3H1, FGFBP1, TENT5C, MGST1, ZNF92, TMC5, AKR1C3, VPS36, ZBTB21, SH2D1B, EVI5, CPNE2, TSPAN2, ANKMY1, ADRB2, CD200, ZSCAN25, ZNF212, INTS4, PYGL

Column: pcbi.1010761.s009.xlsx-Epi_GEMs-V4865
Genes (41): LRP2BP, SYTL3, PLEKHA2, VPS53, KPNA5, STAT5B, LBH, ABAT, ZNF566, SLC14A1, STX11, EBF1, GABBR1, ZNF839, TLR6, ARRDC4, PLEK, MAP3K5, USP38, PLCH2, PM20D2, ZNF236, SMIM8, WDR37, LYSMD3, CLCA2, ABHD13, YOD1, SYT15, EPG5, INSIG1, KIR2DL3, ULK2, PDLIM3, TNFRSF17, LY75, SCN9A, SLAMF7, TMEM244, SLC9A6, RGPD5

Column: pcbi.1010761.s009.xlsx-Epi_GEMs-V4866
Genes (40): CKAP4, KDM1B, KANSL3, SPN, GPATCH2L, ZNF684, CNNM2, PALMD, EMILIN1, CCDC141, FGD4, PRMT7, PLVAP, PCDH1, COLEC12, ZMYND11, MIGA2, OASL, ACSF3, DENND2D, TTC22, FHL1, CDC14A, C1QB, CPM, TGFBR3, TNC, ATXN2L, ADCY4, ABCG1, CD40, PTPRJ, TCEANC2, SPRR2D, TM4SF1, SLCO3A1, ADAMTS1, ZNF468, ID4, TMEM63A

Column: pcbi.1010761.s009.xlsx-Epi_GEMs-V4867
Genes (42): SLC40A1, ZNF551, ZNF841, SYTL3, GLUL, TSPAN7, FAR2, HIVEP2, ZNF212, EPS8L1, ZBTB26, SBK1, CSKMT, DDHD1, UHRF2, FAM43A, RSAD2, CSNK1G3, LIPH, CCDC146, RP2, CPAMD8, PCID2, ALDOC, CHI3L2, DMXL1, LHFPL6, CD34, ZSCAN9, TCEAL9, IL11, TNRC18, CXCR5, YY1AP1, DNAAF1, KCTD18, GZMA, SH2B2, IGIP, TRIM73, JAG1, ZFX

Column: pcbi.1010761.s009.xlsx-Epi_GEMs-V4868
Genes (41): APOOL, ODAPH, NFAT5, FAM24B, PLCB1, PLAUR, CCDC88B, ZNF700, LYVE1, TTC21A, CPQ, CD300C, RBM45, ZNF600, GALT, CAMK1, ASB7, TRMT10C, GRAP, IL2, IPCEF1, BAG3, COL1A1, TRMT10B, THEMIS, HDC, ZDHHC2, NAA16, IFIT1, ZNF41, DBF4, CRISPLD2, OTUD3, PELI1, ABCA2, AMT, SLC10A7, WDTC1, CPEB2, ERCC6, PLCL1

Column: pcbi.1010761.s009.xlsx-Epi_GEMs-V4869
Genes (42): FAM193A, ANKMY1, ARHGEF11, NRDE2, TAPBPL, SLC60A2, FKBP11, ALDH1A3, PLXND1, GNL3L, ZNF101, IFIT1, CALHM6, PGAP1, ELMOD3, APCDD1, EFHC1, FAM117B, LIN7A, DYNC1LI2, TOP3B, LRRC2, RRN3, INSL3, MEOX1, MLLT10, GPR155, TSPYL2, CMTM4, MAP9, KDM5D, SYNPO2, ALDH3B1, EFEMP1, FHIT, ITGAX, SCPEP1, NPIPB4, CCDC144A, OSBPL10, CCDC71L, ZCCHC2

Column: pcbi.1010761.s009.xlsx-Epi_GEMs-V4870
Genes (46): MTUS1, CCL2, NADK, RGS16, FGFBP2, PTGIR, SEMA3C, ACP5, SENP7, FAM174B, CTSW, SFN, CAPRIN2, NIBAN1, CNOT9, MAGEH1, ZNF234, DAPL1, GPR84, CLEC4D, ZNF577, AMPD2, ARSA, ZSWIM4, MED13L, PHKA2, FOLR2, RANBP2, GFOD1, PTMA, GNLY, TMEM176A, SLC16A11, PELI2, PREX1, TMEM192, SYNE1, SPRR2F, ID4, ABCA2, OAS2, KDM6B, EXOG, OSBPL7, NBPF15, LIPT2

Column: pcbi.1010761.s009.xlsx-Epi_GEMs-V4871
Genes (45): TAPT1, KRT8, DSTYK, KIF21B, PLTP, CTSO, ZNF407, MAPRE2, ABRAXAS1, DERL3, DUOXA2, GRB10, LPAR5, NEIL2, NXPE3, ADPRH, MCRIP2, PGBD4, ZNF256, ZNF75D, TMEM260, ZNF37A, FBXO33, MCOLN1, LMO2, IFNG, MARK2, NHSL2, ZSCAN26, RANBP9, IGFBP4, DOP1A, DUSP1, ING3, BAZ2B, CD4, PLK2, RGP1, TPCN2, ABAT, CAPG, ATOSB, THSD1, FGFR1, METTL17

Column: pcbi.1010761.s009.xlsx-Epi_GEMs-V4872
Genes (36): ICA1, MYCT1, LTF, USP10, MYCL, CCDC159, FGD4, FNIP2, BNC2, YTHDF1, SLC25A40, MICAL2, ZNF773, KIF3A, EDN1, ZNF684, STAC3, TFEC, EMSY, ATG7, TUBA1C, ASB8, NCF2, TNPO3, TTC13, ATP11B, ACP3, MB, CPD, ZNF570, MAML3, INTS3, TRIB3, KLF9, SLC25A37, BATF

Column: pcbi.1010761.s009.xlsx-Epi_GEMs-V4873
Genes (42): HASPIN, DUOX2, TSGA10, FBP1, CLCN5, KLHL27, ATG14, IKZF4, TUBGCP2, ZNF25, TNFSF10, RPS6KB1, ZNF281, LIMK1, MFSD8, VCPKMT, PRSS22, LAMC2, MID1IP1, RASSF2, TGM2, SFI1, SEL1L3, S1PR1, RREB1, DST, PAQR3, SPINK6, ZNF263, RNF216, SETDB2, BRSK1, NAPB, NUDT19, EID2B, TMEM65, CMC1, ZNF256, ABCA5, CUL9, ARHGAP29, ANKAR

Column: pcbi.1010761.s009.xlsx-Epi_GEMs-V4874
Genes (40): CNBD2, SETD1B, SOBP, PDP1, ULK4, GPR82, OAF, ZNF783, CPA5, PLEK, APOBR, NTNG2, ZNF564, CATSPERG, ANPEP, CCNA2, ITM2A, LMTK2, CAMTA2, AKR1C2, PAXIP1, ZBTB41, NVL, NPAT, INTS4, CCL8, NAIF1, CXCL8, WDFY1, IGFBP2, NR4A3, SDC4, CNST, CYSLTR1, VWA5A, ZNF248, ATP1B1, CTSS, GTF2IRD2, CENPB

Column: pcbi.1010761.s009.xlsx-Epi_GEMs-V4875
Genes (38): KLHL26, ALPL, MDK, LRRC15, TAPBPL, UBOX5, SEMA4F, GZMK, CCDC141, SEL1L3, UBN2, ANKS3, ARRDC2, GAS7, SIRAL2, SPRY1, ATF1, POMT1, CCDC7, ATXN2, SH2D1A, LRRC28, ATP5MGL, SPRR2B, NR4A1, KLF9, PTCH2, PEX1, FBLN2, RAB8B, COL12A1, KICS2, POLM, TMEM170A, DMGDH, BASP1, CYYR1, ZNF445

Column: pcbi.1010761.s009.xlsx-Epi_GEMs-V4876
Genes (41): KCNMB3, ASXL2, MSRB1, ZCCHC18, MYL2, TSGA10, INPPL1, IKBKE, CEP85L, CLMB, KIAA0586, ZNF264, SERPINB7, TBPL1, ADTRP, STX11, LAMC1, TNFRSF1B, IGFBP3, SLPI, ACSL4, PARP16, TNS2, HOXB4, VMO1, CKAP2, CIART, CYBRD1, HIRA, YJEFN3, HDAC10, ERMAP, TSHZ1, RRAD, CYSLTR1, CPA3, PAQR3, CYGB, ZNF783, DAPK2, MCOLN2

Column: pcbi.1010761.s009.xlsx-Epi_GEMs-V4877
Genes (46): TPM1, QPCT, PACS1, PDGFRB, DYRK1B, RBL1, ZDHHC2, ZNF248, PNP, FAM184B, CHSY1, PTPRG, DUSP18, SPMIP4, FAM221A, ZC3H7A, KRT75, POU2AF1, ABL2, PRSS23, ULK4, NHLRC4, CTSS, TARS3, ZBTB26, TMEM255B, DGCR2, TLR10, ZNF765, ZBTB20, SCGB1A1, PLEKHB1, MADD, ITIH5, PKIG, KRT8, RPAP1, GAB3, GALNT6, COL13A1, YPEL2, GCA, TNS2, LIPH, OTUD7A, IL2RB

Column: pcbi.1010761.s009.xlsx-Epi_GEMs-V4878
Genes (42): SFI1, PAX5, SLF2, APPL1, MSMP, KLHL28, METTL22, HPGDS, ENTPD1, ANGPT2, PLXND1, ZNF230, ZNF678, ALPK1, CFP, SESTD1, ITPRIPL1, GTF2H2, YPEL1, GLUL, LRRC8C, MMAA, TGFBR3, COL14A1, EML2, DENND5A, RCOR1, CHN1, PODXL, GMPR, OTUD3, ASNS, PDGFA, TMEM229B, TNFAIP2, COL3A1, MAP3K3, MSRB1, KIFC2, CTSO, CCDC136, TRAF1

Column: pcbi.1010761.s009.xlsx-Epi_GEMs-V4879
Genes (40): GPR15LG, PIEZO2, DDHD2, FCSK, DPYD, PCYT1A, RSKR, RASSF3, PLB1, EMILIN2, RAB3D, CAPG, FRMD4A, LILRB1, EXOG, NBPF15, TNIK, THBD, ZNF277, MRI1, LRRC28, OCEL1, RBP1, TAMALIN, N4BP1, NTHL1, NAGA, DOCK9, MNMIP1, RP2, TMCO6, TSPAN4, SIRAL2, ICA1, DENND6A, SLC6A16, CDK12, GPRC5A, MT1M, TMEM107

Column: pcbi.1010761.s009.xlsx-Epi_GEMs-V4880
Genes (42): MGA, MARCO, ZNF813, XRN1, PURA, PHF21A, OVOL1, GPD1L, TAF6L, ZNF506, GRB10, AGR3, KYAT1, PRDM1, CHUK, CEBPB, PCNX1, ZBTB48, CALHM2, PLXND1, ZNF467, CYB561D1, CCDC146, RINL, CTSW, CBL, U2AF1L4, ZNF385A, SELENON, SLAMF6, STK36, FZD10, DNHD1, POLR3A, TUBGCP4, CAPRIN2, UBN2, TMPRSS11D, RARRES2, ASNS, PHF2, ZNF184

Column: pcbi.1010761.s009.xlsx-Epi_GEMs-V4881
Genes (42): SP1, ANKRD42, RNF157, CAPN12, SCAI, CRYAB, TBP, NAA16, RPGR, MFSD8, ZNF274, NOTCH3, KIF13B, ALPL, GPR15LG, EMB, ASPN, IFIT5, CLDN4, TREM1, SERPINE1, SYNE3, ST3GAL5, IRS2, MITF, CD200R1, SFSWAP, IL21R, LYRM9, KDM5D, CTBP1, IL33, UBR1, HPGD, SIT1, TARBP1, AMMECR1, PYROXD2, CD70, TRIM8, PLXDC2, CENPM

Column: pcbi.1010761.s009.xlsx-Epi_GEMs-V4882
Genes (41): WNT2, FRYL, ATP6V1E2, RASSF2, EPB42, GM2A, ATOSA, VILL, SLC27A2, ADAMTS4, CRTC1, SPP1, JAK2, ZNF248, ZSCAN12, KCNG1, FRS3, SLC39A10, PHF12, RHEX, TRIM35, TAF6L, OSBPL5, SNN, EXOC6, DCN, AGAP4, TMEM164, GLCCI1, RAPGEF6, POFUT2, STK24, NAP1L5, SENP3, COMP, EMILIN1, CBFA2T3, CEP135, ANKZF1, DEPP1, DENND3

Column: pcbi.1010761.s009.xlsx-Epi_GEMs-V4883
Genes (39): CDKN2C, EOMES, PPP1R3F, TNFRSF1B, MCM9, COL5A1, SIN3A, RRP12, GCLM, ANK3, FBXW7, MSLN, MS4A6A, RFLNB, BICD1, CCNA2, LIF, ZNF516, FGFR1, TGFBR1, PYHIN1, GZMK, THBS2, ACVRL1, EMSY, AP4S1, CAPN15, CCDC7, JARID2, SIT1, UGCG, INTS1, HIC2, SLF2, AP1AR, H1-4, NEDD1, DZIP3, TMEM100

Column: pcbi.1010761.s009.xlsx-Epi_GEMs-V4884
Genes (46): SLC39A9, GNAO1, MTMR10, ALDH1A3, ZCWPW1, MAFF, LRRC8D, CAPRIN2, NPL, ACSL4, CACNA1A, CTSD, KDM1B, CD24, PIK3C2B, TNFRSF4, ABCC10, CD3G, TAS2R14, RP9, AMDHD2, TRMO, RDH10, ICA1L, FOXP4, LAIR1, GPR35, FHOD1, CD300C, MITF, ADAM12, ACSS1, NAF1, ZDHHC17, IL1A, YJEFN3, CENPC, P4HA2, MT1X, SAMSN1, WHRN, IL1R1, PLCXD1, LRRC2, GFI1, ARK2N

Column: pcbi.1010761.s009.xlsx-Epi_GEMs-V4885
Genes (41): GSDMB, JUP, DAGLB, ZBTB14, PXYLP1, GTF2H2C, ICAM1, TRAF1, TTN, AGER, STXBP3, HELLS, SELL, LAPTM4A, NCALD, ADCK1, ARHGEF40, GXYLT1, ACKR3, CALCRL, LYPD3, TNFAIP6, AGO4, SLC18B1, CLU, PSD4, MFAP2, RGCC, CPNE2, STRADA, KLHL26, RIC1, OXSR1, QTGAL, SEC23A, MFAP5, SAMD1, TIMP2, ABLIM1, GJB6, ASXL1

Column: pcbi.1010761.s009.xlsx-Epi_GEMs-V4886
Genes (41): IL23A, RIGI, FLT1, PGLYRP2, ZSCAN18, CUTC, HEATR3, TNRC6C, CCSAP, FYCO1, TTC22, MMS22L, PARP10, SNED1, GEM, HSPBAP1, ZBED4, CSF3, BPGM, CAVIN3, PIK3CD, KSR1, TCEANC2, OSBPL7, RAB29, HVCN1, CHSY1, ARHGAP18, CYRIA, NICN1, CXCR5, STAT5A, FABP4, AKR1B10, ETV6, ZNF25, EIF3C, NPIPB4, PRICKLE4, IL7R, TAPT1

Column: pcbi.1010761.s009.xlsx-Epi_GEMs-V4887
Genes (41): TPM1, PLB1, ATG16L1, RFTN1, FMOD, PTGER4, N4BP3, PTGER2, AEBP2, AP1S2, KRT75, CFB, F8A3, PRDM15, TENT5C, S100A11, ALG6, AREG, OGG1, CLCA2, CXCL11, GTPBP2, B3GAT2, GNLY, PCOLCE2, CD300A, ZFAND2A, PPOX, GDF11, ITGB6, ARHGAP26, RND1, CSNK1G3, ZNF677, CATSPERG, SELP, ADAMTS6, AKAP10, HIC2, EDN1, XCL2

Column: pcbi.1010761.s009.xlsx-Epi_GEMs-V4888
Genes (42): CBFA2T3, FBRSL1, EXOC6, MARCKSL1, NPIPB5, SCN1B, SPTBN1, DFFB, SYNE3, RALGAPB, HAVCR2, LRBA, MPZ, ZNF397, ACKR4, PIP5K1B, BTN2A1, MCTP1, INAFM2, PARP15, IRAK4, SLPI, ABHD10, USP36, C12orf75, EREG, TMEM200A, ARL4A, XYLT2, MDC1, EPHA1, HELB, TDP1, SULF1, FAM111A, ZNF429, CXCL9, MEST, ZFAT, MVD, SMAD7, FRZB

Column: pcbi.1010761.s009.xlsx-Epi_GEMs-V4889
Genes (43): KDM6A, TIRAP, ABCG1, ATP10A, IKZF3, MMP3, PMS1, GLYR1, DYNLT2, ABI3, FRMD4A, SLC25A42, BATF3, ZCCHC18, NR2C2, EGLN3, IER3, ARHGAP29, ING5, NTRK2, EMB, BORCS6, EID2B, SPHK2, RBL1, KIR3DL1, DISC1, LY96, KANSL1, FCGR1A, NINJ2, NECTIN4, ADGRF1, CPM, ITK, APOBEC3A, TIMP2, LAMA3, ANO6, RAPGEF2, SRGAP2, MTERF2, PPIF

Column: pcbi.1010761.s009.xlsx-Epi_GEMs-V4890
Genes (40): EEIG2, TIMP3, BLNK, SDC1, MAP3K12, MEMO1, CLSTN3, CAMK4, H6PD, ADM5, RASGRP4, INTS15, CDC42EP4, RAMP2, TRMT6, BCL2A1, PANK4, ZDHHC17, SERF1A, MFSD8, DGCR6, E2F3, MCOLN2, KLF4, RUNX3, APOL3, KLHDC4, IFIT1, GFI1, ACCS, GRAP, PLXNA3, ZNF493, CLCN5, PPP1R3B, SELENON, C2, GLE1, ZNF333, CHML

Column: pcbi.1010761.s009.xlsx-Epi_GEMs-V4891
Genes (44): A2ML1, ZNF468, RBM41, DENND1A, DHFR2, HELQ, FRYL, CD1A, ARMH1, ICOSLG, IL7R, FPR3, DUSP14, C12orf42, NREP, FNIP2, ENPP5, PDE3B, DUSP2, CNR2, C20orf204, PRKAA1, CEACAM6, MLLT6, XPNPEP3, ZNF582, CCDC88B, USP38, RNF111, ANKRD35, MTHFR, WASHC4, PXYLP1, RLF, DGLUCY, CDK19, BCO2, D2HGDH, KLK5, FBXL20, CUL9, RGCC, NINL, TBC1D19

Column: pcbi.1010761.s009.xlsx-Epi_GEMs-V4892
Genes (41): HMBOX1, CDK17, BLM, NBPF11, LAMA3, KIAA0040, TSPOAP1, TMSB15B, TYW1B, GCHFR, MAML2, TMEM191B, DSTYK, JMY, SEC16A, MME, ABCC10, NTS, KDM7A, ANKRD35, FBLN1, CYP2R1, ZBTB1, RTP4, ZNF180, NEO1, CFAP410, SULT1A3, TMCC3, PLAGL1, BEND7, LY6D, TCEANC2, TGFBR3L, ZNF570, DAPL1, NPIPA1, PRSS23, ZNF273, KAT6B, ZNF624

Column: pcbi.1010761.s009.xlsx-Epi_GEMs-V4893
Genes (41): AP5B1, CEP128, G2E3, DSP, ING5, CA11, WIPF3, PID1, RHPN1, ABCA1, PRKAB2, TNFSF13B, RRP12, ATF5, DENND5A, ULK4, OTUD3, MSMB, SH2B2, ZSWIM8, LY6D, GK5, CDH13, TMT1A, EEIG2, NPL, CCR4, ALG13, ARRDC5, SYT15, ACTN1, WDTC1, CSGALNACT2, DIO2, LIN37, MYH11, PROSER1, FBXO48, TAGLN, ZNF552, ZFAND4

Column: pcbi.1010761.s009.xlsx-Epi_GEMs-V4894
Genes (43): MICB, TLR6, GATA3, ANKRD36C, PYGO2, ARL17A, SPMIP4, GMEB1, PRKCH, TNPO3, TANGO2, NRG1, DGKE, ATF1, CDH5, DENND4B, ZNF316, RGS5, SQLE, SERPINB13, MAOB, HELQ, YJEFN3, BBS2, HIGD1B, EXOC6, PHC2, TRAT1, GZMK, PABPC1L, CEBPB, ERO1B, ZNF280C, USP19, RNASE1, ITGB4, AFTPH, TIMP3, PDGFD, NMB, ZNF256, TMEM33, PRKCA

Column: pcbi.1010761.s009.xlsx-Epi_GEMs-V4895
Genes (44): SMOC2, DEGS2, DDX39B, CCDC9, MAGEE1, FBLN1, ARHGEF11, MOB1B, GBP5, PLCB1, TLR2, TFEB, BLNK, WASHC2C, TRIM41, ZNF879, CA5B, NLRX1, RAMP3, PRRT3, ZNF646, PFN2, RIPOR2, CES2, MAP3K7CL, SETD7, SEMA3A, SMIM1, LPGAT1, KBTBD7, MZB1, HSPA1L, RASGRP4, CKLF, TMPRSS2, CEP295, P2RY11, ACP3, PI3, MALT1, ORAI2, ZNF836, RNF39, ZNF124

Column: pcbi.1010761.s009.xlsx-Epi_GEMs-V4896
Genes (41): USP49, TBC1D31, VAV3, MED23, GIMAP5, VNN1, ACAD8, SLC39A8, ITGA4, FEZ1, TNFAIP6, MRPS24, DAPK2, TNFSF13B, ASXL2, FUT8, CCNT2, C1QB, DAPL1, TRIM39, ZNF227, CSF2RA, CLSTN3, FAM199X, ALDOC, DNAJB1, KLHDC7B, CRCP, CYSLTR1, CUL4B, SEL1L, CDKN2C, PLXDC2, NNMT, CEP290, SLC4A8, PPP6R1, GTPBP10, KPNA5, CEBPA, ZNF570

Column: pcbi.1010761.s009.xlsx-Epi_GEMs-V4897
Genes (41): NPW, CCDC30, STXBP2, RPUSD2, ADAP1, INPP5A, APOBEC3H, IVL, BLM, ANKRD49, FOS, CHI3L2, SELL, ENG, PPP1R12C, HFE, TOP2B, C3, ZKSCAN3, MARCO, MAL, MAP3K1, ATMIN, TNFAIP2, APH1B, ERCC5, ELAPOR1, TGFA, PRKAB2, MT1M, PDIK1L, RGS13, TRIM41, KRABD2, PLPP3, TDRD3, TMOD1, DTHD1, RAB39B, ALG11, TNNT1

Column: pcbi.1010761.s009.xlsx-Epi_GEMs-V4898
Genes (37): RELT, ANGPTL2, TUBB4B, VPS50, RAB24, LIPT1, TSGA10, TMEM116, DUOX2, RUBCNL, XYLT2, N4BP3, RHOJ, RABGAP1, SVIL, TMPRSS11E, CXCR3, S100A7, TCAF2, PID1, OXNAD1, ANGPTL4, CLEC11A, AGFG2, ZNF169, PIK3C2B, SLC38A7, SLC2A13, ZNF790, GGT5, SSBP2, TTC22, RIPK3, OTUD7A, MKNK2, QTGAL, EFHC1

Column: pcbi.1010761.s009.xlsx-Epi_GEMs-V4899
Genes (37): PADI4, KCNQ1, PTCRA, TNF, ZNF570, TMEM191B, PTGIR, KLRG1, SORBS2, ZFAND2A, SERPINB7, TUBB2B, POLD4, CCL3L3, NMUR1, ZNF589, TBC1D9, MMP2, SNAPC1, PRR4, RFX3, RBM43, COL6A1, MYB, DUSP5, LOXL2, AKAP8, ZNF577, MAP1LC3A, FAM53B, KCNN4, CD69, DGKA, ZNF385D, PDGFRA, EHBP1L1, NFATC1

Column: pcbi.1010761.s009.xlsx-Epi_GEMs-V4900
Genes (41): RAI14, CXCL1, ZNF275, MLXIP, DCAKD, COG1, WDFY4, LENG8, ANKRD42, LILRA6, SMIM1, AKT3, UBAP1L, CFL2, MAP3K7CL, ITPR2, BLTP2, ARHGAP12, DIRAS3, UAP1, MYOM2, RFX2, EGFL7, GATD3, TRIB2, MTHFR, AKR1C1, C1orf54, RMDN2, ITFG1, GATA3, CACNA2D4, SERPINE2, GDF11, SETD6, ZNF44, PDGFRL, C20orf204, NEO1, FCRL1, TMX3

Column: pcbi.1010761.s009.xlsx-Epi_GEMs-V4901
Genes (39): RAP1GDS1, LEMD3, EFNA5, ARID2, RBM34, PSTPIP2, ULK4, NR4A3, TRMT2B, COL4A2, REXO1, ELP2, PPIAL4G, SLC7A11, THAP1, MAP1A, CCR7, THBD, ZFYVE26, TMEM170B, PELI3, ZZEF1, STRIP1, DTHD1, ELF4, ARAP3, ZNF865, NINL, PCNX4, KLRF1, ZNF641, KLF10, SLC2A3, RFFL, PATZ1, NOSTRIN, RIPOR2, ANTXR2, TANGO2

Column: pcbi.1010761.s009.xlsx-Epi_GEMs-V4902
Genes (39): STXBP5, UNKL, EHBP1L1, TPCN2, RMDN2, PRPF18, MEST, PHTF2, ZNF75A, RPRD1A, NELL2, KLRB1, CTLA4, RRM2, NNMT, SVIL, USP22, KMT2D, GCNT4, NUDT17, SOCS2, SERPINA1, MX2, NEDD1, ZNF839, SH2B3, NOL9, ATF2, CRTC1, DGCR6, FGFR1, PEX6, CDKN1A, MTMR1, CNOT6, TRERF1, LRCH3, NOL10, SAMSN1

Column: pcbi.1010761.s009.xlsx-Epi_GEMs-V4903
Genes (46): GEMIN7, C19orf47, ZNF700, MPZ, ZKSCAN3, THRA, CEBPD, GJA1, MYH11, USP36, ARSB, MMP10, PELI2, MYBL2, JAG2, NOTCH2, GRK3, OAS1, CEP135, PTPRS, H4C3, CIART, CCDC126, GNG7, RIC1, NMUR1, JUP, ALDOC, CTSD, POLR2A, GZMA, DBT, EDNRB, XPNPEP3, MYCT1, AXIN1, FKBP15, SHISA2, AOPEP, ZNF808, MCOLN2, FANK1, CD8A, ATOSB, WDR6, NOTCH3

Column: pcbi.1010761.s009.xlsx-Epi_GEMs-V4904
Genes (44): MPV17L, PLXNC1, TNFRSF4, RPUSD2, U2AF1L4, SAMD3, ASPSCR1, CSF3, VILL, MEMO1, PACSIN1, UNC119, ZBTB37, DUSP28, TNNT3, FZD10, ANGPT2, VAV3, SEMA3A, CABLES2, LYRM9, BTAF1, WNT10A, ZNF248, SELL, MAN1C1, MRPL10, DAPK2, TTC13, CALHM6, SCAMP1, EXOC1, ARHGEF26, TFEB, IL7R, NFYA, IL11RA, SLC38A7, FGFBP1, SF3A2, CD74, MPZL3, SMIM5, ITPR2

Column: pcbi.1010761.s009.xlsx-Epi_GEMs-V4905
Genes (39): GPR155, ZNF92, DTHD1, RECK, CCDC184, ZFPM1, DEGS2, APBA2, LAX1, HSPG2, CST7, SLC15A4, SLFN12, VMAC, C2, CBL, KLF11, MTO1, ZNF518B, LRG1, MYO1F, MEX3C, UBASH3B, DNAAF9, ZBTB4, AMPD2, CNFN, CACNA2D3, MCM5, FCMR, B3GAT1, NUP43, NHSL2, MICAL2, ANXA1, SLC10A7, PADI4, MAN2C1, CXorf38

Column: pcbi.1010761.s009.xlsx-Epi_GEMs-V4906
Genes (39): CCPG1, PLXNA3, TNFRSF11B, MAP3K7CL, TCTA, LIF, KDM6A, MYH11, TIRAP, KIAA1328, ADGRF1, AMMECR1, ARL4A, AKTIP, MIOS, MYO7A, PAGE2, ADGRG1, CCN1, CCL2, CSAD, ZNF10, ZNF417, ZNF266, SH2D2A, CHN1, GJA1, SYCE1L, MTMR6, KLHL21, ATP11B, ADCY7, RCAN2, ZNF527, CXCL14, ABHD14A, SCN9A, OSBPL5, ASGR1

Column: pcbi.1010761.s009.xlsx-Epi_GEMs-V4907
Genes (37): JSRP1, SRGN, PDGFB, PLAC8, SNAI3, TCF7, PCDH17, SLC26A2, ZNF225, NKD2, GNB5, ACSL4, PLAGL2, CRTC1, PPP1R3D, ABCA2, CCN5, MADD, TTC13, HDAC4, RIC3, ASAP1, OAS1, DUSP14, LEF1, VIPR1, ZNF844, FOS, TMEM45A, ATP7A, FOXO4, REM2, NRF1, ZNF107, ZNF484, MAP1A, MEOX1

Column: pcbi.1010761.s009.xlsx-Epi_GEMs-V4908
Genes (41): STAU2, PDE2A, CORO1C, SNX9, CD302, C21orf91, ANKH, ZC3H10, ZNF687, NPIPA1, CCL22, SOCS5, RTKN2, ZBTB37, TYMP, TAFA2, PANK4, SYMPK, CXCL9, LDLRAD4, COX7A1, PLCL1, ERN1, AARSD1, LRRC69, LYL1, CR2, TMED5, DDX3Y, ZNF669, CCL7, CLDN1, GCNT1, TMEM87B, NSG1, ICA1, AKAP5, H3-5, KIR2DL3, PITPNM1, SLC39A8

Column: pcbi.1010761.s009.xlsx-Epi_GEMs-V4909
Genes (41): SPATA2L, SYNPO2, BMPR2, RRAGB, FRMD4B, SLC36A1, OCEL1, CCDC9, GDF11, ZNF417, CTSZ, KLRK1, PRRC2A, TRMT1, ARHGEF40, PHKG2, CD86, ARL14EP, LTC4S, ZFP82, CCL3, CHN1, FAM53B, DLL4, MACIR, ZNF783, TDRD7, WASHC4, NEO1, SELENON, TLR2, ZNF816, DCAF15, ZNF879, INSR, ADAT1, CENPT, DUSP2, GPATCH1, FAXDC2, TOGARAM1

Column: pcbi.1010761.s009.xlsx-Epi_GEMs-V4910
Genes (46): GPC3, GCNT4, MCRIP2, FMOD, AKAP5, GPX1, PDLIM5, DPYSL2, RNF122, TOP2A, HIP1, PDCD1, ANKDD1A, RNF111, PTCH1, FAS, PRR7, SIRPG, DIAPH2, PGAP3, CD59, RORA, ZBP1, TATDN2, USP38, KCTD2, NBPF12, ZNF91, MAPK8IP3, DFFB, TGM1, TYMS, ACP3, FRYL, EPM2AIP1, CDH23, PEAR1, RALGAPB, SHISA2, DEPDC5, DUSP4, ZFP14, ABCG1, TOX2, ZNF414, IFI27

Column: pcbi.1010761.s009.xlsx-Epi_GEMs-V4911
Genes (38): ACRBP, SH2B2, ZNF124, BOD1L1, MME, NISCH, USP38, AGA, MTA2, BCL9L, LTB, ZNF383, MBTPS1, PIGB, GLCCI1, DGKQ, DYSF, PHLPP2, TMC5, PCDH9, ABR, MVB12B, SGMS1, IL4R, GTPBP2, UBR1, HEATR5B, ACTL8, RALGAPB, SLC39A10, FMO4, ZNF280B, CDCA7, SNAPC4, ZNF687, CEMIP, MS4A1, SNCG

Column: pcbi.1010761.s009.xlsx-Epi_GEMs-V4912
Genes (43): KDM5C, FAM184B, TMIGD2, IL1A, ZNF28, FCGR2A, DGKH, MGA, PDS5A, JUNB, THBD, METTL3, STX1A, FAM24B, CALD1, RGCC, RTP4, CHRNB1, FOXO4, BBC3, SST, HAGHL, IDNK, TIE1, RPRD1A, HSP90AA1, LIPT1, EVI5, LRRC7, MBTD1, RHEX, CD177, PGAP6, ATXN2L, HOXB3, FMOD, ZNF121, FOXJ2, CYP2R1, CAPN15, PPM1N, ANKRD35, SULT1C4

Column: pcbi.1010761.s009.xlsx-Epi_GEMs-V4913
Genes (38): TSPAN32, CLEC10A, ASPN, UVSSA, CYB561D1, DSC2, COG1, SLC16A7, SH2D3C, CFAP410, HNMT, EPHA4, SCN9A, OLR1, ARHGAP24, FBXO9, H4C5, SRPX, DAPK1, PRSS23, UVRAG, MAPK11, AP1S2, PTN, NAPEPLD, METAP1D, KCNG1, ARSG, AGFG2, TMEM88, LIF, RGS3, SPG11, TPK1, AOC1, NNMT, RFNG, LTA

Column: pcbi.1010761.s009.xlsx-Epi_GEMs-V4914
Genes (38): CLEC2D, CIMIP2B, CCNB2, NEFL, PREX1, PRF1, FIZ1, NCKAP5L, BRF1, MED23, FAM117A, SELENOM, MBTD1, VPREB3, HOXB2, PBXIP1, TTC9, USPL1, PTX3, SLC25A30, B3GAT2, CALCRL, COL5A2, ZNF831, MMP11, BCKDHA, COLEC12, TENT5C, PPM1M, JUP, PIDD1, CALML5, YPEL2, TUBE1, PTPRB, PRRX1, FBXW4, GALNT10

Column: pcbi.1010761.s009.xlsx-Epi_GEMs-V4915
Genes (43): KYAT1, FHOD1, PDE3B, HSD11B1, TBC1D9, TNFRSF18, VCAM1, GTPBP1, TMPRSS11D, CYB5R5, ZNF761, SPTY2D1, SLC40A1, STMN1, CXADR, ICOSLG, ARAP2, HENMT1, GADD45G, TOR1AIP1, LGALS9B, TADA2B, MXI1, RASGRP1, ZNF684, EBF1, SHISAL2A, DISC1, RBL1, ZNF597, TBXAS1, STX3, NBPF14, FAM76B, NACA2, RAB31, VPS50, UBR3, BANK1, ZNF468, BFSP2, TSLIG3B, PADI2

Column: pcbi.1010761.s009.xlsx-Epi_GEMs-V4916
Genes (41): ZNF783, DHX30, LDLRAD4, DRAM1, AKAP12, WDR48, NBAS, HECA, MEX3C, IFIT1, BRWD3, ST3GAL6, RARA, SLC10A7, FGD4, ATXN7L1, MAP3K3, TMEM106B, ZNF700, NBPF9, FBN1, ETV3, EXOC3, USP38, REL, CCDC71L, PPP1R3B, POLH, TGFBRAP1, B3GAT1, PDLIM5, THBS2, ZNF675, UBE2Q1, CD70, ZNF304, PPP1R15B, EID3, CMPK2, KLHL6, GBP3

Column: pcbi.1010761.s009.xlsx-Epi_GEMs-V4917
Genes (40): RAB33A, TGFB3, RINL, RETN, UVSSA, ZNF74, CHMP7, ZNF831, ZNF764, DNAJC27, NTS, PCYT1A, ST3GAL5, ST3GAL6, KYAT1, KIAA0513, ZNF589, TK2, STK32C, VPS13C, TRANK1, MEFV, PALM, SLC25A30, MTHFSD, MUC4, NCKAP5L, CXCL5, CD7, NSUN5, QRSL1, MORN3, NBPF19, CD200, LEAP2, NFIB, TBP, AGFG1, ATOSB, RNF168

Column: pcbi.1010761.s009.xlsx-Epi_GEMs-V4918
Genes (44): IGF2, NUPR1, UBE3D, PROB1, SLC2A6, ZDHHC21, LGALS7B, WWP2, HEATR5B, CLU, CFAP410, ATP9B, ZNF879, LRRC7, ARMCX3, CD160, MMP19, CXCL13, H4C3, MUC1, ENO3, CXCL17, RDH10, TNNI2, TBC1D24, LUM, TRPV2, FOXO4, ZNF845, RNF216, IKZF4, SLC51A, FCHSD2, EDEM3, TTC21B, LEPR, CD9, MOB1B, DFFB, PIGR, LATS1, LRP2BP, PRR7, MAN2A2

Column: pcbi.1010761.s009.xlsx-Epi_GEMs-V4919
Genes (43): SERPINB13, FRAT2, PACS1, ATG7, AP1S2, IKZF4, LRRC75A, MTRFR, TUBD1, VWA1, ZNF302, PLBD1, SYT15, PBRM1, PLAG1, MRPS24, FTL, SORBS2, ZNF385D, FAM184A, STX3, CDYL2, CLDND2, VPS52, CREBZF, FAM117A, LAX1, EFEMP1, ALPL, VMO1, KLF12, SETD1B, CD200, PCBP3, LAYN, SKIC2, UBE2C, MED26, ETV2, USF1, GPR137B, GRN, KIR2DL3

Column: pcbi.1010761.s009.xlsx-Epi_GEMs-V4920
Genes (39): CAVIN2, ZNF577, FOXO4, DPT, ZNF799, ZNF677, SNCA, EVI5L, BICD1, C20orf204, SLC26A2, DDX60, MRTFB, EME2, ARRDC5, ZNF117, MCAM, IPO8, NBPF20, STIM2, WBP1, DGKH, TNFAIP6, CD200R1, RASSF3, DPP4, TMEM131L, SARDH, PPP1R12C, PHF7, ZNF398, TRAPPC5, PTPN22, MED1, TNKS, CPM, TCEANC2, SLN, SLCO2A1

Column: pcbi.1010761.s009.xlsx-Epi_GEMs-V4921
Genes (43): PPOX, ITPRIPL1, PLCXD1, UCN, SMPD3, SLC23A2, VPS18, INHBA, LYPD2, DGCR8, ZNF382, PLAUR, PROX1, IGSF22, TNIK, ZNF2, MKNK1, ZNF347, ZNF44, ZBTB49, TSLIG2, NBPF9, ICA1, MCEMP1, ZNF770, SNED1, SLC40A1, TNFRSF1B, CCL28, PTCH2, MGA, MAFF, ESAM, GPX3, FSD1, CD7, ZNF525, DMXL2, DHX37, SH3TC1, IL2RB, ADAMTS9, ANKZF1

Column: pcbi.1010761.s009.xlsx-Epi_GEMs-V4922
Genes (43): LY9, CFAP410, BAZ2B, GNLY, PID1, PTPRN2, MLLT11, CD27, TFPI, C1orf162, IL1R1, CD200, PRRT2, FGD3, MMRN2, TMCC3, LY75, PIBF1, C9orf72, DDX19A, KIR3DL2, SLC36A4, NTRK1, PYHIN1, DGAT2, TMEM120B, ESR2, SDE2, BCAS4, LRRC8B, ADGRL2, CCDC152, ZSCAN12, PROB1, SATB1, FAM117B, FNDC1, SEL1L, PHF7, SLC35E2B, MMS22L, HIRA, KLK5

Column: pcbi.1010761.s009.xlsx-Epi_GEMs-V4923
Genes (41): GAB2, ZNF468, OASL, ITM2C, RRAS2, FAM174B, CAPN10, LGMN, TSPAN2, EDEM3, RNF41, PPIP5K2, SLC35A3, TNK2, TFPI, PIGB, COMP, CYB5R1, KLHL20, TFEC, RALGPS2, DENND6B, APOE, DDX39B, LMBR1L, SBNO2, ZNF557, F8, RCBTB2, ZNF518B, ZNF41, FAM13B, KIR3DL1, ACCS, OSGEPL1, XPA, CP, SELENOP, FOXP3, SPIB, DUOX1

Column: pcbi.1010761.s009.xlsx-Epi_GEMs-V4924
Genes (36): CD8B, CXorf65, RENBP, VAMP4, PDE4A, ZBTB33, DSC2, PAXBP1, ADGRE2, RANBP6, SPINK5, TRMT2B, TCTA, PDZK1IP1, SEMA6A, MTERF2, SNCA, TFEB, LDLRAD4, COCH, KLF4, NFYA, HPS3, PLAG1, DENND1C, GALNT10, GSTM3, REL, TUT7, TRAK2, HDAC4, UCN, TPK1, AOPEP, STAT5B, DOT1L

Column: pcbi.1010761.s009.xlsx-Epi_GEMs-V4925
Genes (43): XPO1, SH2D3C, SORT1, LMO2, CTHRC1, SPRY1, ZNF512, CRIM1, ZNF284, RAB20, ZNF335, PRH1, RGS13, ADCY7, MIS18BP1, NUDT17, TRIM35, OBI1, TENT4B, ZC3H12A, ZNF799, PGD, ZNF251, EMP2, NGLY1, DGKQ, UPK1B, CDK19, SMG7, IL10RA, CPA3, ZSCAN12, KMT2D, PLAAT2, ACP5, DIAPH2, HS3ST1, SGMS1, SLC10A7, BCLAF3, PRCP, DDX60, PITPNC1

Column: pcbi.1010761.s009.xlsx-Epi_GEMs-V4926
Genes (42): EPB42, ZNF225, LASP1NB, CXCR3, FAM193A, RORA, CHRNE, SLFN12L, CPAMD8, RALGAPA2, PHKG1, HS3ST3B1, TENT4A, POLG2, NFIB, SGSM1, FAP, PLCE1, PGPEP1, BST1, XPO6, DOCK9, DGAT2, ACOT7, TGM2, ZNF84, NEXN, MYB, EIF2AK3, LETM2, VCAM1, ERP27, PSTPIP2, ZDHHC2, C11orf71, TM6SF1, TRABD2A, TMTC1, ATP1B1, LTO1, TESC, PXYLP1

Column: pcbi.1010761.s009.xlsx-Epi_GEMs-V4927
Genes (41): DNAAF9, MX1, FAM8A1, PDZK1IP1, TRMT13, LYAR, CPEB2, LZTR1, CKM, SUSD6, SENP3, NIBAN2, ZNF251, RAB33B, CDK19, AKTIP, SLC60A2, CNTRL, KANSL3, ACSL1, ZNF738, ICOSLG, SAMD10, KANSL2, CEP85L, DHX34, COL5A2, H4C16, WDTC1, APBB3, GPRC5A, NSMAF, MS4A4A, PPP6R1, RELN, PABPC1L, NCCRP1, HK2, FOXP4, TGFBRAP1, TOPORS

Column: pcbi.1010761.s009.xlsx-Epi_GEMs-V4928
Genes (43): CAPG, STS, KBTBD3, MGP, RHOU, CLEC2D, SERPINA1, MYD88, STK26, FAXDC2, SPATA13, PLB1, CRCT1, KLHL25, PRR14L, MAP4K2, C12orf60, STAG3, CTSB, ARHGEF6, ZNF331, C3orf62, SLC25A37, ZNF775, ZC3H6, MAP3K10, ZNF765, APC, TAF1, TYMS, MAPK11, PITPNM2, SORT1, PSCA, CBX4, RABL2A, GSTA1, HSPA6, ZCCHC24, ZNF124, TCTA, EME2, SUPT3H
